Paper: PMC9953954
Source: Rummagene, which extracts columns of genes from supplementary tables. Genes are given as human symbols even where the study used another organism, and not in the table's order.

Column: cancers-15-01171.nxml--Target
Caption: to expression in normal tissue and solid tumours, together with pre-clinical/ongoing clinical CAR evaluation (**Table 2**)  Non-clinical and ongoing clinical evaluation of emerging solid tumour CAR targetsFGFR4EphA3EphA10EphB4ROR2ALKAXLPDGFRPTK7ICAM-1Cadherin 6Cadherin 17Nectin-4CD44v6αvβ6 integrinαvβ3 integrinCLEC14AApelin receptorEDBEDAGD3GM2B7-H4B7-H6KLK2STEAP1STEAP2DLL3DLK1HERV KLMP1Glypican 1Glypican 2TROP2HLA-G5T4Lewis YMG7GFR α4LGR5nfP2X7FSHRGUCY2CTSHRCLEC4CD47TM4SF1ADAM10Chlorotoxin ligandsHSP70Cripto-1GRP78CD147CD317CSPG4CD24MISIIRSLC3A2
Genes (34): CD24, PTK7, SLC3A2, LGR5, TM4SF1, FGFR4, HLA-G, CSPG4, ADAM10, EDA, ICAM1, BSG, VAMP8, STEAP1, FSHR, ALK, PDGFRB, AXL, ROR2, GUCY2C, PDLIM7, VTCN1, CD47, KLK2, BST2, HSPA1A, NCR3LG1, TSHR, TACSTD2, HSPA5, DLL3, STEAP2, CLEC14A, DLK1
